Paper: PMC8626465 (part 1 of 5)
Source: Rummagene, which extracts columns of genes from supplementary tables. Genes are given as human symbols even where the study used another organism, and not in the table's order.

Column: 41598_2021_2463_MOESM5_ESM.xlsx-DMR_VF-Unnamed_1
Caption: the lowest number. Out of the 11,299 DMR, virologic failures and EC accounted for **4**  Supplementary Information 5
Genes (2189): ABCA4, ODF4, IFRD1, CENATAC, SMARCD3, LCN6, NCF4, GRB10, NAV2, SYNGAP1, ZNF827, SALL3, ALCAM, RPL21, CAMKK1, FLNA, IFI44L, TMEM174, ARHGAP39, CDH5, AGPAT5, TBX20, MEGF8, FOXO3, TEX29, CCL8, RNF217, C8orf34, EPS15, ZFHX3, KLHDC4, PDIK1L, PARD3B, HOGA1, SMCO1, MTSS1, RFTN1, RAB11FIP1, ZC2HC1B, SMIM20, ARL3, VOPP1, FXYD4, FAM167A, FMO1, RCOR3, GABRA6, NEB, ST3GAL2, CST7, YIPF7, DSG1, SLC44A2, RHOU, SLC22A23, AKAP6, COL14A1, REPIN1, YEATS2, SCNN1A, EDRF1, CAST, PTPN9, ZPBP2, NCAM1, TTPAL, CFAP97D1, GNLY, TNIP1, PKP3, SLC1A5, NKAIN2, IGSF23, MLIP, VIPR1, SREBF1, FOXP1, CCL13, XXYLT1, FITM1, AKR1B15, EFCAB14, DNAH17, RPL13A, CD84, TIPE3, TMPRSS11E, GALNT14, AXIN1, SPTB, DOCK4, SNAP47, MAPKAPK2, MGAT1, PHIP, COL6A3, GAPVD1, PRTFDC1, SUCNR1, C1QTNF4, MINDY1, BTBD3, PRRX1, NAA50, SERPINE3, SLC6A3, ZDHHC14, CLIP2, TBC1D2B, BCL3, PARK7, MLLT3, MYBBP1A, EHD2, SMARCC1, SNRPD3, CLDN10, CNR1, PLAAT5, ASS1, DCUN1D3, SIPA1L2, SFSWAP, GCK, DOCK5, PCK1, ODAM, NT5C1A, SH2D2A, OMA1, NYAP2, WFDC5, ISL2, GPS2, ADHFE1, SNTG2, SAMD12, PLCZ1, SOX6, TRAPPC9, ME1, CRABP2, CACUL1, ADGRG6, KRT80, EVL, FBXW7, TRAF1, KAZALD1, ATPAF2, LAMC1, CEMIP, ATP5MC3, EXOC3, EPHA4, UTRN, KIAA1755, KNDC1, PTK2, ARHGAP44, EHBP1, GOLGA7B, CELF4, NEIL3, TGFBR2, BST2, KCNIP3, EIF4A2, AKAP9, GFI1, RSRC2, PIEZO1, SORBS1, CD82, CYP46A1, CHI3L1, CRISPLD1, STARD7, ISG20, PDE4B, CPS1, ADGRG2, CELF6, JARID2, STK40, ADD2, ST6GALNAC1, KCNMA1, CSF3R, MMP8, KIF26B, ASIC4, TRIO, PLCH2, LDHB, MPEG1, HIVEP3, TLE4, ATP1B3, CADM1, GAPDH, RDH16, DRC5, DCST2, CDK15, COQ2, OR52N1, CASR, RNF123, PHACTR4, FOLR3, RTN1, MYO10, MAN1C1, DNAH10, AQP6, GTF3C1, TRIM31, FUT6, LSM5, ANKRD18B, DCTD, DGKB, PPP3CA, MED12L, MVB12B, CERS3, AASDHPPT, AHI1, DCSTAMP, NXPH3, LYPD6B, ARHGAP11B, PKM, WIPI1, FRMD5, IQGAP1, SLC41A2, CYP2D6, NPAS3, TUBGCP3, EHD3, ASAP1, MAP3K6, PDGFC, RCAN2, TNFAIP3, PHF24, WEE1, GDPD3, TAP1, TMEM131L, AGRN, AMMECR1, TMEM72, BCOR, NDRG1, SPATA17, MAGEB1, SLC5A12, TAS2R60, LRIG1, GABBR1, GPR78, LDLRAD1, ADRA1B, CFAP74, CCDC136, OPN4, RAB27B, TRPC7, MXRA7, FLVCR2, PLAT, EPHA2, BMPER, GP2, LIMS2, CCR5, TIFAB, AMPD2, KCND3, LAPTM5, TLN2, ISG15, PPARGC1B, DNAI1, EPM2AIP1, PTP4A3, STIM1, ASB5, TAS1R2, NINJ2, PRKCH, COL27A1, PKD1L1, PRR12, AKAP7, SLC52A3, USP18, PNMA5, CALD1, TNS3, LRRCC1, RAB40A, CD244, LPCAT1, IL23A, TSPAN4, FRMD4A, EPHX1, TJP1, CDK14, BANK1, TDRD1, THRB, FBXO42, PVALB, MROH7, ANKRD66, S100A7A, MYOM1, AHRR, LY6G5B, PITPNM2, PI16, EIF2S1, MRPL58, GABRE, HTRA1, CHRNB3, ANK2, KDM2A, KAZN, ZC3H12D, RHBDD1, AGAP3, SLC5A9, CRTC3, TNNT3, ALB, ITGB7, MAOA, CFAP46, ECI1, ARHGAP25, SLC35D4, DNAH9, GRAMD1B, IL17REL, XCL2, ZFAT, NIBAN1, SH3PXD2B, KCNMB4, ANGPTL2, WWC1, RSU1, DIP2C, INPP5A, PKHD1L1, EPSTI1, GALNT5, TRAF2, CCDC149, SLIT3, MGAT3, SLC9A3, HEG1, ATP2B4, AGO3, GADL1, INA, GABRA3, RPS6KA1, STT3A, PPP2CB, MYO18A, KRTAP5-4, IER5L, TGFB3, DAB1, CCDC86, NEK7, SLC15A3, TAFA3, CD300C, LINGO1, TESPA1, NRP1, MYLK, TUT1, ARL2, UGT8, MYL7, PAQR3, FOSL2, CCDC90B, ENPP6, MYH15, OR1G1, TRIM10, IGFN1, RPS6KA4, TULP2, ABLIM1, IMPDH1, PAG1, RPS9, CREB5, SEC23A, TNS1, RNF112, CYP3A43, NIPAL3, SEC31A, TGFBR1, APOL4, RAP1GAP2, DCDC2C, AGTR1, SMARCA2, FTSJ1, KAT6B, STEAP2, BICC1, ZNF516, EPAS1, CRHR2, AQP1, P2RX6, EXD2, MTRR, STK25, BICD1, FZD1, OR2F1, SGCA, MAP1LC3A, SPPL2B, SLC6A18, TMEM150A, C2orf80, C7, RGS17, SPTBN2, UBE2E2, ADGRF5, SVOPL, PCMT1, COL1A2, ARPP21, CLEC1B, MAN2A1, CLXN, ANXA1, HLA-DRA, THRA, TMCC3, REPS1, YJEFN3, BMAL2, NSG1, CIITA, TENM2, MYOCD, ISX, LAMA3, SYCE1, GINS1, AWAT2, MCF2, RFX5, RGS13, RUNX1T1, LY6H, FAM120B, FAP, GATA3, DARS1, SSPN, TMEM39A, MID2, DPP6, TNFRSF21, VXN, SACK1H, FMNL3, SLC6A13, GPC5, PON1, SLFN12L, CCDC9B, SEZ6, MYO1B, ADAMTS2, RCL1, SIDT2, HIPK2, TIE1, ZBTB32, IPO8, ZNF286A, ACAD9, TINAG, NRCAM, CACNA1C, SLC43A2, KRABD3, IFT46, CHCHD6, USP2, FBXO5, LHCGR, ADAMTSL1, SMIM38, THBS2, BTNL9, SDK1, BMP1, GCA, EOMES, BIRC2, ITGA9, MAEA, DYNLT1, ARHGAP45, PRL, GDPD2, MTERF3, ZNF217, OCM2, SLC38A10, MUC21, CA1, KIF18B, MAST2, SERINC2, FOXN3, CYYR1, ETNPPL, OR1A2, CHD6, VRTN, RUNX2, TLK1, SPSB4, CLEC2D, SKI, RHBG, LEF1, PODN, GSDMD, PLXND1, PRICKLE3, INPP5F, LDLRAP1, VWA5B1, SCYL3, COL24A1, FMO2, THEMIS2, PTH1R, BDNF, TYW3, CSMD2, COL28A1, PLEKHO1, CPNE6, MECR, NMUR1, ODF1, GRIA4, GZMH, GAB1, STMN1, PADI4, CYP2C9, PIGV, THUMPD2, SND1, BTN3A3, CCDC197, BATF, CTBP2, UBASH3A, CACHD1, PMEPA1, MLKL, RNF175, PTGS2, PROK1, UBE2L3, TG, CAPN2, GABRA2, CREBBP, ZMAT4, TAS1R1, STK17A, WLS, RALGAPB, LARS2, CYP4A11, EIF5, TRIM23, SLC15A4, SLC30A8, SUN3, CYP27C1, DDX24, IFIT1, CFAP61, P2RY6, VPS13D, RAET1E, SARAF, TC2N, TNFRSF9, DAB2IP, OTX1, FOXK1, AKAP12, SPEG, ABCA9, KCNA2, LPO, RAD50, FAM13B, ATP8B4, CAPN9, FSBP, PDXP, STMN3, ETV3L, GJA4, NFIA, TREML2, SLIT1, EPHB4, CHST15, ESM1, DYNC1H1, FAM124B, SPDL1, NANOG, SLC44A4, SOWAHB, PROSER2, ZNF157, MOB3A, EIF2AK3, DISP3, UNC93A, OR56A5, CNMD, CLCA1, ULBP3, KCNC3, PSTPIP2, LIX1, KIAA1217, TUT4, ZNF215, ELAPOR2, ANKRD55, NIM1K, COMMD3, GLI2, MICA, ARFGEF2, RRAS2, SACK1F, CALB1, UHRF2, SPMIP5, CPO, BCL11A, PPIF, TANGO2, SMTNL2, OR2H2, CD14, PYM1, ATF7IP, STRC, FCAMR, STAC2, CAND2, PLXNA4, WDPCP, SIGLEC12, CR2, CDK18, SLC1A2, MLXIP, CAMK2B, ARSG, TRPV4, SPATA13, HOXD11, SLC8A1, ATG5, FCMR, CTLA4, NALCN, OSBPL6, SGIP1, FGD5, NSG2, THSD7A, DENND2D, MAML3, LACRT, CHCHD4, SH3RF1, F9, TPO, RNF167, TMEM132B, BMP15, PAK5, UNC5C, SLC4A5, OR2J2, NRP2, ERICH1, GRB7, WHR1, GPAT3, ANO7, AKAP13, TMEM200A, LAG3, TBC1D8, EEIG1, IRF9, PLCL2, S100A7, OLFML2B, HLA-DMA, RELN, CAPN13, USP43, NFAT5, HORMAD1, FAIM2, RAMP3, DNAJB14, PROM2, ADAM22, METTL8, CRBN, UVRAG, DYNC1I1, CEACAM19, ATRNL1, ACBD3, NTN1, ANKDD1A, ARHGEF12, PSD2, PTBP2, FRAS1, DRC9, HGSNAT, SBSPON, MSMB, DUOX2, ARHGDIB, LGR4, ZBTB7C, QTRT1, CACNA1F, PTDSS2, PCDHB10, ABTB3, IFNG, TRPV2, NEBL, AVL9, PCM1, IFT27, HTN3, ATP2B3, KRT74, SYBU, WIPF1, WDR19, QTMAN, BMP8A, SERPINB8, TRAPPC3, CD6, LRRFIP1, SLITRK2, ACTN2, RAB17, PGK2, HDAC4, CHSY1, NLGN1, VPS35L, CD81, APBB2, PTP4A2, MYO3A, IL36RN, MBNL2, LCE1E, LIFR, CSNK2A1, SUMF1, METTL14, CDHR5, SFT2D2, EFNB2, HIBCH, GRHL2, LYZL1, C16orf82, ARB2A, PADI3, TNFRSF19, PLEKHA7, FAM107B, RPL6, CLN5, OTOR, MRPS10, RPTOR, OLFM1, CLDND2, HSPA6, LRRN3, LETMD1, LMNTD1, PBX1, CD47, GPIHBP1, ASPH, CCDC66, INHBB, SCARF2, CREB3L2, SATB1, DNAJC6, TUB, SBF2, ZSCAN2, ARHGEF38, NOXO1, KHDC1, SLC22A7, FABP6, PTAFR, TRERF1, FCRL6, CDH8, ADGRD1, SERPINA10, NKX6-2, CHRM1, RET, SPAG16, SH3BP1, UBE2N, PNOC, PTPN4, DIP2A, DDO, IGDCC3, CATIP, SPEF2, H4C8, ZBTB35, STAT3, TSPAN1, IL9, PLAC8, SGMS1, ZNF148, CLEC2B, CGRRF1, CD40LG, FAM174B, DUSP15, RIPOR3, CPQ, GREB1, SARDH, SPART, MPO, FHIP2A, ABI3BP, MATK, RASSF8, IGFBP7, NLRC5, EXOC6B, EBF4, LYZL6, TRPC1, KRTAP4-3, RUNX3, NOL12, FAM89B, PGD, GLI3, TSSK6, P2RX4, DHFR, ACSF2, KANSL1, OLFM4, AK9, WAPL, STK17B, SLC35F1, MICAL2, IWS1, OLAH, IL17RB, TMEM11, ETS1, CLCA2, APC, JMJD6, ASAP3, AIM2, PDZK1IP1, PRDM10, KCNN2, FAM13C, OR2G2, C1orf87, CFAP99, MBL2, CUL3, SHANK2, MARS2, CLDN12, ADORA2A, PSORS1C2, SRD5A2, SPMAP2L, FNDC9, EPHX2, BCAT1, PIWIL3, TREM1, CDKN2A, NR6A1, SOX10, COL22A1, GTPBP4, ZNF385B, LRIG3, KRTAP5-7, IFNW1, RCCD1, KIT, GLRA1, BTNL8, CDKN1A, TMC6, KIF25, PLK2, KRT1, GDPD5, DDRGK1, BUB1B, SURF4, PRRT3, NR3C2, C20orf204, MCC, ERVK3-1, DESI1, PDZRN3, CLDN2, TIGIT, ATP2B2, ALOX15, LMNB2, MPPED2, DCBLD2, STAT5A, FBXO16, NPTN, CLASP1, ITIH4, SLC2A5, MYH10, PDIA6, LUZP2, RBPJ, TEX44, C1QTNF1, PACRG, MCOLN2, ITSN1, PRKCA, TEKT3, DSE, ZBTB17, SLC13A3, ARK2C, LRRC8D, SCN7A, FOXA3, RPS6KA2, ZNF121, TMEM63A, CYFIP2, DNAH2, SVIL, AIFM1, APOBEC3H, PDE8A, SLC6A12, FMOD, BHMT2, TBKBP1, PDGFRB, LASP1, SLAMF7, SEMG1, SNX24, OR6P1, LDHA, SERPINB10, CNKSR3, EED, ZNF853, NWD1, SLC1A1, RPS8, VKORC1L1, SSUH2, TKT, HOXA4, EBF1, CCL5, ITPR3, USP20, C22orf42, MARCKSL1, PRRC2A, PTK2B, ITGA3, CYP11B1, KDM3B, MAGEC3, KLF6, GRIN2D, ELN, MOG, ARSI, INPP4A, EPB41L1, OR2T8, ATE1, UBE2S, PACC1, FANCE, TRIM32, MTUS2, TNIP2, MTCL1, PLA2G4E, SLC16A2, HIF1A, TRPM2, BAZ2B, ZNF609, FLT4, RAPGEF5, PTPRN2, PRR16, CHD5, AKR1B1, BCL10, CAMKMT, WNT5B, AGTPBP1, ADORA3, RAI1, RAPGEF4, UBR3, IQGAP3, OR1J2, DEFB110, NR4A2, SSBP3, AJUBA, METTL2B, SLC2A1, SGK2, SLC44A3, LCE1C, GPR162, VN1R4, ANO2, CD109, MMS19, ENDOV, FBLN2, TAF4, CNGA1, PCSK6, TPD52L1, TRPM1, AKT3, MSI2, FAM222B, FBRSL1, XYLT1, RRAGC, LYST, CACNB4, DMBX1, MSC, NEDD9, ACRBP, CAMSAP2, KIF1A, ACSL6, KANK4, EFNB1, PALMD, CNKSR1, PI3, OSR2, PHLDB1, MCM4, ACSM6, COL12A1, METTL24, OGDH, SACK1G, NREP, CARD19, IL16, MBD3, CACNA2D1, RASSF2, SGCD, DDR1, GRIA1, RSPH6A, PPP6R2, PTRHD1, TRPS1, IGHMBP2, ARHGAP6, LCE2A, GMNN, EHBP1L1, KRT6A, FANCL, OR5B17, HDAC9, DLGAP2, CCN5, TENM4, VSTM4, POLR1E, RCHY1, ABLIM2, COL1A1, EIF2S2, CHRNA5, DYRK4, SLC12A8, PM20D1, GPX4, BRF2, DNAJB12, KLHDC7B, KLHDC8A, DOK3, IRAK2, ARIH2, KLRD1, L3MBTL4, PPDPFL, ZMYND8, ACY1, CHSY3, ABCC12, NOSIP, TMEM245, RIN3, NOTUM, PDZRN4, IGSF5, VDAC3, CAPN1, CDKN2C, MYOZ3, NPBWR2, SAMD3, SORL1, PDXK, TGFBI, IGF1R, TTLL3, GJC3, CCDC40, ATP6V0A2, C1orf94, FHIP1B, SLC17A8, CRACD, ANKS1A, C1orf116, ANKMY1, RNF207, NOX3, PNMA8A, C6orf15, PHLDB2, OIT3, KLC4, SEC16B, SPTBN1, FOXO6, FAM151A, KCNMB2, NMT2, C16orf89, PDLIM4, IDH2, SFT2D3, ARAP1, SEMA4A, CFAP45, MRPS22, NANOGNB, SLC43A3, HCFC2, KY, CD274, SORCS1, ENPP2, FEM1C, MAGEB17, NUMA1, MYO7A, ANXA3, DACT1, ABCC8, SHC3, NHSL1, DMBT1, SETDB2, OR52K2, MYH9, APBA2, MARCO, FRY, FARP1, HMBS, AGPAT3, COL11A2, PCNX2, GHRH, LSP1, KIF20B, RBPMS, TTC3, KCNN1, PPP2R2C, PRRC2C, THG1L, ANP32E, SERPINA2, PRSS50, KCNN4, SDC1, SUB1, CIAO1, CHORDC1, KCNIP2, CFAP221, DCAF13, ACSL1, GRID2, CRAMP1, UXT, CDCA7L, SOCS1, ELAPOR1, ZNF84, PIP5K1A, KRCC1, ALDH1A2, CEP126, LPP, POLR2B, ATG13, ADAP2, AIFM3, CHMP7, SLCO3A1, TBL1X, HRCT1, CAMK2G, CHI3L2, NRXN1, LIMD1, ANXA10, MYOM2, SGK1, SEPTIN4, EMC1, QSOX1, ABCA6, SLC25A13, PRSS21, OR2L13, CHRNA2, CMC1, ARHGAP26, SLC3A2, AUTS2, HAS3, FLNB, TMPRSS4, CCDC171, HEXB, CHLSN, CDCA7, BPGM, VWA3B, ASCC3, UBQLN3, LITAF, GALNTL5, TIMP2, LEFTY1, SLC11A2, POU6F2, EXTL3, LHX5, GDI2, KATNAL2, TCOF1, UMODL1, VWC2, ALAD, STX18, TRIM50, KRTAP1-5, TRPM3, LY9, MIER1, HIC1, RSAD2, IQSEC1, CLDN16, TRIM2, TRIM15, NCAPH, PGAM5, SEM1, PPFIA3, IKBKE, NPHP1, ZNF462, ATP6V0A4, RPL3, ITIH3, DPYSL2, CLEC19A, DNAJB6, CCR2, LSAMP, COL21A1, STAMBPL1, FBN2, RASSF10, RRAGD, CDSN, PCBP3, KCNH4, CHD7, TNFRSF1A, AP2A2, RPL17, PRPF19, AKR1E2, PLD2, MRGPRX2, EVC, CHST12, NKG7, CLPB, PDHA1, MYEOV, EBI3, NKAIN4, PSMC3, MSLN, CD276, DPP10, KEL, ICA1, STOX2, PRKD1, FTO, OR6B3, PPFIA1, TMC1, MATN1, MCM6, SYCE3, ZBTB38, RIOX2, KLHL30, ADCY5, SLC22A24, MAP1LC3BP1, MRPS27, LRG1, PDE7B, LRRC4C, SYNGR3, KCNF1, LRMDA, MCF2L, MASP1, LIPK, NMRK2, VAT1L, KCNK17, LYZL4, LRRC43, USH1C, FGF1, ETNK2, SLC20A2, GAS7, MBNL3, ZNF184, LHFPL2, LNX2, CDH6, TF, MDFIC, ZNF662, SLC9A2, C16orf78, MYL10, ARHGEF10, GALK2, PEX5L, INTS1, VGLL4, ABCB4, ANTXR2, NRG1, COLEC11, RPH3AL, EFNA3, MED18, SMAD3, CRTAM, RAB27A, PSORS1C1, CC2D2A, METAP1D, CGGBP1, CASP10, MAG, TRIM4, GPBP1L1, HMHB1, KCNK5, RNASE13, RPL15, UBA3, E2F6, NFIX, ANKRD31, SLC12A7, COL4A5, ANGPT2, CSF2RA, GP9, EDN1, CREM, OR10H2, JPH3, CD36, RSRP1, PARP14, MRPL40, ING1, SYNDIG1L, FBXW11, ADTRP, TANC1, COL23A1, CCDC196, SDK2, DACT3, EPOP, CYP1A2, PRTG, PPM1H, PHTF1, FAM3D, PARD6G, IGF1, EFS, BIN1, ASCL5, WDR76, ITIH5, ST6GALNAC3, ADAMTSL2, LAMA4, RASA3, NEDD4L, PLXNA2, ABLIM3, MLC1, XPC, ANK3, SULF1, NPFFR1, GRIN1, BEND6, MTRF1L, ASAP2, UTS2B, U2SURP, CCDC33, ETV6, ERBB3, SP140, SNCG, DEFB134, SYNJ1, APOBEC3G, ASTN2, NMNAT2, SH3PXD2A, PKHD1, CCDC74A, SNX10, LYAR, TNXB, NAALADL2, DPYSL3, CLEC5A, POMT2, EPHB2, HSPG2, TBCD, RBM5, CCL14, CELSR2, MORC2, AOAH, TUBA1C, GYG1, LRP6, JAKMIP1, MATN4, ST7, PAMR1, ERVH48-1, NPAS2, PTPMT1, ZC3H12C, CAB39L, CCNG1, DLG1, PTPRU, TRMT6, LTBP3, CLCNKB, OSMR, SH3BGRL3, MICOS10, MMP13, KIAA0930, RACK1, THOC2, UCHL1, SRPRB, POM121L2, TXNDC15, MFAP3L, IPCEF1, FGFR2, EGFR, ZNF76, OTOF, FHOD3, UCN, RNF212B, GPER1, LRIT1, SLAMF8, BEND7, LARGE1, S100P, RANBP3L, FGR, CAV3, PPFIA4, CREB3L1, MYOC, SPTLC3, JPT1, CNTN5, SACK1C, MARK3, NUDT14, ACVRL1, HLX, DAGLB, SYCP2L, LIPN, MAPRE3, NEURL3, TREM2, RAB8B, CPSF3, GNGT1, MEP1A, CACNA1E, RNPS1, HLA-C, FAM9A, MYMK, LAMB4, CXCL12, RBM18, TBC1D23, OR2G6, DDI2, ZNF773, SLC7A7, PRSS38, KCTD15, SIRAL2, DTX3L, TMEM184A, SLC24A3, SPATA31H1, PADI1, GSPT1, RNF138, CCDC57, NTM, PTTG1IP, FAM170A, CIT, FHIP1A, NPM2, IGF2BP2, GPX8, RERG, PTGFRN, JCAD, TMBIM1, SAFB2, RPTN, TSPAN8, XRCC2, PSMD12, AMZ1, ZNF415, MAP1B, PRDM16, TBX21, DCAF8, HK3, KLRK1, CNTNAP2, MAML2, LPGAT1, MMP20, UPF3B, CACNA2D4, ARID1B, NDST1, SH2D4A, CD27, TNFRSF8, DAAM1, PLA2G4F, CYFIP1, PTK7, RPL8, PXDNL, AP3B1, DST, PSD3, HTT, PIEZO2, CLCC1, PSMB9, TGFA, STK36, CAPN12, WFDC3, SLC5A2, ACSL5, PLCH1, NDE1, GRAMD4, HELZ, PTGR3, TAFA2, SRSF7, VAX2, BOP1, TRIM14, RIPOR1, CIAO3, PCSK5, IRF1, SPRR1B, GALNT15, CCDC138, APLP2, CELSR3, OCIAD1, PALM, SNCAIP, CD44, LAYN, OR2L3, RAB22A, PCGF2, CCR6, MNT, SLC5A5, RPH3A, MAP4K4, NFASC, SMPD4, HHEX, EMID1, ADAM32, BMPR1A, CCDC6, APC2, LRRC14, AHCYL2, SCO2, ITGB4, LRP1, LRP2, HYOU1, ADD1, NR1D2, FBXO31, ST3GAL6, CLIC5, RXFP1, GNG10, FABP5, PRUNE2, WDR1, PDGFA, SEC23IP, PTTG1IP2, PRR5L, RAMP1, OR2B6, DNAH11, MX1, RNF4, MED10, DHX8, TMEM132A, BIN3, CENPF, SRRM3, CDC42SE2, RXRA, MAB21L4, LOC128125816, TNN, RNASEH1, SLC22A10, DYSF, GNG4, SCN4A, MS4A13, PPP6C, CDC5L, DEFB1, RNASET2, EML1, PLD5, DMTN, TRIM40, CYTH1, NKX6-3, STAP1, NAV1, ST6GALNAC5, ZMIZ1, ZBTB43, PITPNB, SERINC5, SPON2, GPRC5D, TMEM40, SEC24D, EIPR1, TAB2, OR2T2, RYR1, MRC2, HACD3, NXPE2, SLC7A11, EEF1A1, CSAD, CD4, AARD, SMG6, SCNN1G, SPOCK2, HLA-DPA1, GOLGA3, UBTD1, OR6Q1, GNAS, SHISA9, ETFB, SESN1, NASP, RNF32, KLF12, CCNL1, BUD23, CAMSAP1, KCNJ6, SELPLG, GALNT18, NCEH1, TTC38, EEPD1, TFPI, DIO1, CLIP4, CD8A, SRXN1, MAGI2, RNPEPL1, APLN, OR5D18, FSTL1, SEPTIN12, CENPE, C1QTNF12, SMOC2, TACC3, ADGRB2, SFPQ, PHYHIP, TMEM163, ZEB2, TAGLN2, CERK, GEN1, CPZ, ALDH3B2, SERPING1, MATN2, FRMD4B, SYCP1, EPB41L2, NRXN3, CBLL2, RBMXL2, CD9, LMTK3, OPCML, ANTXR1, IL1R1, HUWE1, MREG, OR14A2, ACTN1, AOC3, SMURF1, PSMD1, UBE2Z, PLS3, PRCC, PHYHIPL, POLE, CABP2, CALR, ADCY7, LRRN2, STX8, TOGARAM2, RGS3, MICALL2, HR, CDH23, CD59, MUC4, GEM, TFF3, SYTL3, SERGEF, PRAG1, DLG4, COL5A1, NCS1, PMS1, FCSK, GRM4, CCDC85C, ATP8B2, SGPL1, TMEM154, DBH, SLC7A13, TRDN, STPG1, PABPC4, WIF1, RPL13, ZNF496, MOV10, FGF8, RD3, CEP170, PUS10, PFKFB3, GAREM1, ALPI, ZC3H3, PDE4DIP, TBCEL, GSN, LDB3, MYOZ1, GLCCI1, ARHGEF17, AHR, PYGL, TAGLN3, ZAP70, NCOA2, ST8SIA6, ZC3H14, EIF3E, DGKG, EYS, MTUS1, ZNF407, HLA-DQB1, UCMA, TOR3A, CYP4F8, MEGF6, C4orf51, IFI44, GRIK3, FAT3, SH3TC2, R3HDML, HOXB3, DPYS, RAB21, GPD2, IL25, BTN2A2, OTUD7A, CHRD, PTPRF, SLC25A28, ACSM5, RTRAF, NUTF2P4, SPATA16, ACYP2, SLC67A1, STIM2, TMEM247, KLHL29, FARP2, PRELID1, KIF2C, NDRG2, MTFMT, VWF, HOXA10, CST2, NMNAT3, PINK1, AOX1, INTU, CDV3, CD1C, CCR3, ABCA2, GLIS3, FECH, TSPAN33, SHH, RPL37A, NR5A1, PSMB1, IL12A, RAD52, SNX31, CDH16, SPG7, RGS10, DENND5B, ATXN1, FGF18, SEMA3E, BFSP2, GATA4, CTXN3, CCND1, ADCY2, AGPAT2, CORO2B, COL6A5, PLD4, PID1, FASTKD4, NOP56, ACTR3B, RPS6, OSBPL3, RPS15A, KCNH2, IGFBPL1, TP53I11, MAPK1, GNGT2, RP1, ALDH3A2, PIK3CB, TBC1D1, PGBDF, KCNQ1, A4GNT, ASPRV1, SLC13A4, DNAH5, OTOL1, PLXDC2, GPX6, PDE10A, CMIP, TRPV6, DLGAP5, TBX3, GUCA2A, TMEM44, KDM4B, VGLL3, DLK1, UMOD, LAMC2, SIGLEC7, SH3TC1, SLC9C2, AIFM2, PRF1, BPIFB4, ADPRH, CLDN9, IZUMO1R, ORC2, TNMD, CASP7, TNNI3K, OR52N2, GUCY1B1, ADGRG1, ZBTB16, MS4A3, NABP1, STRA6, EXT1, PIP, TRPM7, TJP2, AHNAK, SEC14L3, CC2D2B, U2AF2, CAMTA1, FYB1, ADGRB1, CARD10, LDB2, RTP5, NBEA, LRRK1, CAD, DEUP1, CARMIL1, USP28, NBN, LILRA2, ST8SIA4, DENND2B, IL6ST, PHACTR3, KIF17, HNF1B, TAP2, SF3A2, NELL1, SDCCAG8, BGN, FPR2, TNFAIP8, CAVIN3, VIPR2, PPARGC1A, MALRD1, KIFC2, LIPC, ARSL, POGZ, PER2, SLC7A10, KCNH8, ADAM33, AKT2, OGFOD3, H2BC6, HMCN1, TTC23, KCTD10, CCM2, SPRYD4, LOC128125818, RIMS1, HLA-DPB1, IRF8, SYT14, ARRDC5, SRGAP3, CPED1, MED22, WDR72, TREX1, TNNT2, ATXN7L1, ZNF233, PLXNB1, INSC, EDDM3A, RNF111, MUSK, CSMD1, MOK, KALRN, WNK2, RIMS2, WDR46, SNX22, NSD2, ARNT2, STON2, RGCC, PLEKHH2, TMEM106B, SARM1, KRT13, ABCG1, CLINT1, CCDC78, DTX4, TTC7B
